Gene lists read by software from the paper's tables and supplementary files (Rummagene). Names were converted to human gene symbols, whatever the organism studied; row order is not kept.

Genes (36): YAP1, DLL3, ATM, FBXW7, CTNNB1, ARID1A, PTCH1, EZH2, KRAS, KMT2C, SMARCA4, FGFR1, NOTCH1, BRAF, TSC2, ERBB3, ATRX, MYC, PTEN, APC, SOX2, CCNE1, KMT2D, RB1, MEN1, EGFR, ERBB2, PIK3CA, EP300, VHL, SMAD4, TP53, CDKN2A, SMAD2, CREBBP, DAXX
Column: 10555_2023_Article_10121.nxml--Unnamed_0
Caption: better understanding of the molecular profiles of GEP-NEC compared with SCLC or GEP-NET (Table **3**)  Dysregulated genetic alterations in GEP-NEC, GEP-NET, and SCLCMoleculesCell cycleTP53RB1ATMCDKN2ACCNE1RTK/RAS/MAPK and PI3KBRAFKRASPIK3CAmTORTSC2PTENEGFRERBB2ERBB3FGFR1VHLCell adhesion and proliferationCTNNB1APCMYCSMAD4SMAD2PTCH1Cell differentiationSOX2NOTCH1DLL3FBXW7YAP1Chromatin modificationDAXXATRXMEN1KMT2DKMT2CCREBBPEP300EZH2ARID1ASMARCA4Immune checkpoint inhibitorsMSI-H [12, 27, 52, 54, 66, 69–75]

Paper: PMC10584733
